Paper: PMC7314954
Source: Rummagene, which extracts columns of genes from supplementary tables. Genes are given as human symbols even where the study used another organism, and not in the table's order.

Column: Table_1.docx-0-Specificity
Caption: Detailed T cell and B cell immunophenotyping was performed using multiparametric flow cytometric assays (**Supplementary Table 1**)  Antibodies used for multiplex flow cytometry assays  Click here for additional data file
Genes (14): CD19, CD24, CD8A, CD38, MME, SELL, B3GAT1, PTPRC, CD28, CCR7, CD4, CD27, CD14, CR2
